Paper: PMC4528072
Gene lists read by software from the paper's tables and supplementary files (Rummagene). Names were converted to human gene symbols, whatever the organism studied; row order is not kept.

Column: main.nxml--Gene
Caption: abnormalities in the complement system have been documented in ∼60% of patients with aHUS (**Table 2**)  Genetic Abnormalities Associated With aHUSCFHCFH/CFHRsCFHR1CD46aCFIC3CFBTHBDDGKE
Genes (7): CFI, CFHR1, C3, DGKE, CFH, CFB, THBD
